Paper: PMC5771147
Source: Rummagene, which extracts columns of genes from supplementary tables. Genes are given as human symbols even where the study used another organism, and not in the table's order.

Column: 13059_2017_1380_MOESM5_ESM.xlsx-Sheet1-GENE_NAME
Caption: be under strong positive selection in the literature (with strong SSI scores; Additional file **5**)  Top SSI protein-coding genes. (XLSX 60 kb)
Genes (875): SEC24C, PMM1, KIF3C, C4orf46, DCST1, SEC31B, APOL2, LRP4, OXSM, POLG2, ZNF789, GCC2, THADA, SGSM3, TRMU, GFOD2, ERMN, TPPP3, TTC28, CEMP1, RNF5, NEK10, MRPL40, IGFBP6, TMEM138, LAMA2, GLMN, NXNL2, DCTN1, LRRC7, KIAA1217, RHOJ, KCNT2, GPM6A, APBA2, SKP2, RPAP2, ING3, CEMIP, CTF1, LSMEM1, PTK2, ACMSD, CCDC138, PHLDA3, PAIP1, FTO, CKAP5, GUCY2C, DNAJC5B, SRPK2, PBX2, OR2L8, MPHOSPH8, SDK1, CSNK1G1, STK32B, CELSR1, ADCY3, RXFP1, PCDH15, VKORC1, CNTNAP2, CHRNB3, TMPRSS3, DCAF5, TEAD4, MPHOSPH9, DUOXA1, CYP26B1, ARHGEF3, CFHR1, PTGS1, ATP6V0A2, HIF1AN, ZBTB7B, CAPN3, SCAND1, IFT56, ADH1B, OR2AK2, SEPTIN8, BBS9, DUSP7, POU1F1, EVI2A, RB1, PKP4, SNX22, ZBED4, ID1, SGTB, KCTD5, ZNF668, AGO1, ZMYM6, TMEM87A, GABRA4, SRP19, PPP2R2B, CNBD2, CSRP1, P4HA1, ZRANB3, AGRP, SNRK, R3HDM1, N4BP1, TRMO, LIPE, SLC32A1, KCNAB1, TMEM208, CLEC3B, TEKT2, NUP85, ZC3H11D, ALMS1, GRIK2, GPX1, RIPOR1, SENP8, OR2L13, CAMK2G, ANXA7, PKDREJ, CEACAM1, CNTN6, KARS1, COX4I2, GANC, ARPC1B, OTOF, RPL5, EFNA4, F13B, ACD, OR6V1, GPR158, KLF13, DOCK8, SCP2, EXOC6B, CCDC172, PREP, CEP250, HACD2, NME7, TRADD, BMP3, SIN3A, DGKG, NFASC, VSNL1, MST1R, COMMD3, DTNA, NRXN3, ROR1, CSMD1, CES4A, RELN, EDEM2, TNNI1, FBXW5, SCAMP3, HEMGN, KIAA0319L, SBNO1, CDK2AP1, XKR7, ATP5PD, TSPAN9, GCG, TRAPPC3, CLDN5, ST8SIA1, KCNN3, NTM, KLHDC9, ATXN2, CCDC142, SMURF2, KCNJ8, KLB, ITGAM, FHOD1, CEP290, PDGFB, IL20RA, ZMYM1, TNRC6B, CARMIL2, TBC1D7, SLC12A1, STK35, KLHDC8B, SAMTOR, ADAP2, PRPF40A, TBC1D4, CAMKV, MCC, TRIM23, COL11A2, MLPH, BACE2, MSS51, PGA4, SRMS, SIPA1L3, APOB, GNB5, ST18, ADH7, HDAC5, RBFOX1, NOL3, FAIM, MYEF2, RAB11FIP4, PHOX2B, F5, APEH, TOB2, MTMR9, PHETA1, KCNK6, WDR4, KAT8, CALCOCO2, ACAP3, ASPM, TASOR, AGO4, AGER, ADAMTS6, PTRHD1, CNFN, SLFNL1, OLFML2A, ZCCHC14, DRC11, SHC1, MYRF, FOXP1, APPBP2, MAST1, LIMCH1, TBC1D5, OR2L5, EFNA3, UFD1, GTF2H3, TSNAXIP1, PSMC4, TRPV6, SPAG6, TRPV5, THAP11, SPR, EFS, UBXN4, POU2F3, OR2L3, EGFR, SLCO1B3, DARS1, HTR1B, KIF3A, CSTF1, ZDHHC1, CNTLN, TSTD1, PARD3B, BUD31, CCDC148, HECW2, SOFU1, SORCS2, ARHGEF1, TMEM258, CDC42BPA, AMT, AGO3, XKR6, BTBD8, ANKRD23, MPHOSPH6, MYO5C, NF1, ACKR3, DNAJC9, TMEM163, APOL4, STRAP, TMEM232, TTC31, PKM, CACNB4, TMTC2, PSG3, ZNF646, WDR54, TLR1, GRM3, KEL, NOTCH2, LONP2, DOK5, EPHA6, NT5C, CDC45, VNN1, PDAP1, GRB2, CTNNA3, SCMH1, MPP2, E2F4, PRKCH, CATSPERG, PRKN, ACTN1, DUT, COL8A2, PPP1R12A, KCNQ5, FAM167A, ANO2, MKRN2, SNTG1, MATCAP1, PRKAG2, RP1L1, SLC26A5, CD47, PARD6A, SNAPC1, PRSS1, USP54, SPINT2, ZMYM4, HIRA, TET3, PLEK2, RPL3, PSPC1, TAAR1, ATP5MF, DDB1, NCDN, TENM4, LIMS1, CBFB, KANK1, SLC35F3, ST13, SLC25A19, BLTP3A, LARGE1, PPP3CB, SULT1C3, ZNF609, ADPRS, TKFC, PSD3, PTCD1, KCNIP1, SEMA5B, GALNT11, CAMK1D, FANCM, ADAM21, RORA, SH2B3, GABARAPL2, SPAG4, CDH4, APC, MAPKAPK5, SLC30A9, HSD11B2, ROMO1, PRKG2, PRR20A, EVI2B, DPM3, NRG1, PHF20, UNC5D, ZNF655, RABGGTB, PARN, SDR42E1, RAB25, SLC9C2, FBN1, ABCC12, NUDT13, SFPQ, PPM1D, ANKS1A, SEMA3E, VPS39, TSLIG3C, SORD, EIF4E3, MED13, BNC2, GFI1, PPARA, TMEM168, DHX58, PPWD1, OAF, HMCN1, ZSWIM8, NUDT16L1, PSMD8, TMEM33, SCGB1D1, CDPF1, KCTD19, ADAM15, ZNF780A, NAT8, HADHB, ZBTB41, BLK, BBX, DDX5, COL11A1, CENPT, OR2L2, CHCT1, POPDC3, ITGB1BP1, CD63, CPED1, SETD1A, CYB5R4, PRKRA, NEUROD1, PGA3, BCKDK, CACNA1C, SLC6A15, CIAO2B, CERKL, TBC1D30, EHMT1, BMP7, RANBP2, ERBB4, NRG3, FSTL1, VPS13B, DUOX2, THAP1, CTXN2, CACNA1I, HMG20B, SPTSSB, SYNGR1, IHO1, RTTN, DNAJC5G, KCNQ1, TAAR2, DDX55, SMARCA5, LRPPRC, ZMYM5, EMX1, SLC4A5, CFAP70, LMLN, VWC2, ANTXR1, CENPO, POFUT4, MEX3A, HERC2, PTPN9, FABP4, MOGS, YWHAQ, MGAT3, GTSE1, SEC24B, REEP5, RNF135, ZNF394, PPIB, DGKI, CPSF4, ITGB8, DIPK1A, PRDM16, BEND4, SULT1C4, USF1, ITPRID2, NGLY1, EPHB6, ACVR1, FABP9, EIF2B1, CCDC178, WDR19, CHCHD1, BFAR, CFH, EXOC5, CDH12, GNA13, COPS8, TCTN2, SLC25A34, PRPSAP2, TRIP4, CIMIP7, NCOA1, ABCA4, SUCLG1, SHMT1, SMNDC1, CYP19A1, RASGRP4, SAMD3, HS2ST1, SLC27A6, OR9A2, ABCC11, IFRD1, PDE7B, ATP6V0D1, GOLIM4, CENPK, GABRB3, GLI2, SLC45A2, TCF7L2, BLTP1, EDAR, ARHGAP26, LBX2, EPHB1, C19orf33, RALGAPA2, BCAR3, PINX1, CCDC150, RRAD, YIF1B, SHCBP1, ADK, SPRED3, COPB2, ARHGAP30, FBXL8, GDF5, HSF4, CTTNBP2, ABCA12, ACTR5, RIT2, BOD1L1, TMEM156, ITGAL, SSU72, TMTC3, GTF2I, POTEA, CCDC71, TFAP2E, MCM6, SLC35C1, KCND2, CNNM3, TGM3, SMC2, RAB28, CXCR4, MRPS22, PAWR, NIM1K, DORIP1, SLC24A5, RAD51B, ERGIC3, APOL3, CYP3A5, SLC4A7, TCF24, CRB1, ECD, GYS2, NKAIN2, MRAP2, GPSM3, ACKR1, HSD17B2, UFM1, TEX15, NAV2, RBP2, LMBRD1, INO80B, VWCE, WWOX, SYNJ2BP, F2, F11R, LRIG1, USP3, GGN, AHSA1, VPS37C, NDST2, UTRN, EXOC3L1, ARF5, ARL5A, C22orf39, DNAH6, FAM149B1, DAPK2, SEMA4F, CYB561A3, HEXA, USP32, ARL6IP6, PRDM10, CYRIA, TMPRSS11B, HIF1A, GRM8, DNAAF2, TRAF2, PCMTD1, ADGRB3, ZSCAN25, BMI1, XYLT1, FKTN, FBXL22, EEF2K, CCNT2, CIAO2A, CTNND2, RBM12, NPAS3, PHACTR1, PDE11A, HOOK3, ADAT1, INVS, SHPK, MTRFR, TMEM117, INKA1, OR8H3, HMGA2, MEI1, CTDSPL2, EZR, PCTP, PCGF1, LEPR, SV2B, ZBTB7A, BLZF1, GAB1, PRSS53, MYOZ1, SYNPO2L, RBM39, EFNA1, PLEKHG4, DUOXA2, ZNF780B, FGF1, TEF, ARHGEF38, HEMK2, HERC1, KDM3A, LRRC36, PGA5, RNF170, CUX2, ETFDH, MRPS16, CHST5, NAA30, WBP1, IL13, ALG12, OR5AS1, EPS8, ST6GALNAC3, ACSS1, FAP, SLC35G5, CEP162, HPSE2, CELF6, ANKRD45, CXCL17, TFAP4, SLC5A10, GEN1, NCOA7, SULT1C2, SYT1, TLX2, CHRNA6, IFIH1, PNLIPRP3, MRTFA, PPP1R42, SORCS3, APOL1, PIF1, CD226, RALGAPB, ZBTB20, PPP2R5E, DAG1, TMEM216, TTLL11, ENKD1, MRPL53, RAB3GAP1, GRAMD2A, TRPS1, OLR1, PJVK, PTP4A3, NAA25, FDPS, KLHL14, LHX8, SETX, CD5, ZNF407, FBN2, ANO10, AGAP5, MGAT2, LPP, TRPM1, OCA2, CA4, SH3GL2, GOLT1B, TERB2, PPID, NEB, ADSL, SLC25A46, SERPINI1, SCD, CHMP2B, ADAM17, PROCR, MYLK, ORAI3, OR4P4, OR2T8, FHIT, AHI1, OR56B4, AP5M1, RPL36AL, C1orf216, CDH16, PPARG, BCAS3, PSMB2, KMT2C, DLG2, RHOA, MCMDC2, FMNL2, ARPC1A, C2CD5, SGK3, PYCARD, KLHL5, BCL7C, PKD2L1, RECQL, PDE4B, SGCZ, NUTF2, OSBPL8, TCTA, ZNF14, ZNF546, SLC44A5, INTS11, HOXC13, KCNS3, ZNRF2, KCNH3, SPX, SUGCT, RPS6KA1, DHX35, ELMO3, TERF2IP, ADAMTS9, MAP3K19, FNIP2, TYRP1, EVI5, RAB17, DLGAP3, PTPN22, TRPV1, SNX1, NFS1, KCNH7, PHAF1, CLSTN2, CCDC134, HECTD4, GALNT5, NECTIN4, PTK6, USP4, AHNAK, EIF3H, PRKCA, EDF1, SACK1D, ARNT2, PCLAF, ASAP2, TMEM267, PUSL1, CPNE1, SLC9A5, MYH9, SLC50A1, RTKN, SMC6, LCT, HCN3, MTMR10, CLSPN, MYO9A, CELF2, RLIG1, C8G, MCHR1, TPK1, BCL2L1, NICN1, SMYD3, CCDC102B, KLHL28, MAGI3, PTPRM, TRDN, PIP4K2A, HDIP1, ERC1, DCAF4L1, C5orf34, KITLG, CFAP299

Column: 13059_2017_1380_MOESM6_ESM.xlsx-AFR-GENE
Caption: functionality that are not differentiated between populations (e.g. the stop mutation in CASP12 - rs49711**6**)  Top 100 FineMAV SNPs in each continental population (x = 1). (XLSX 77 kb)
Genes (96): CSAG1, PTPRC, DSG1, ACTR5, CEP350, NEK6, CHMP7, KCTD19, BRAP, DAO, SULT1E1, SZT2, RPAP3, KRTAP5-2, FAT2, DNAH1, OR4N4, ZZEF1, ZNF257, TTLL9, CNTLN, SPATA16, LAMB2, OR8B8, ITIH5, COL8A1, PKHD1L1, SORCS3, IL18RAP, CYP2C9, WIF1, HMCN1, ITGAD, BEND6, USH1C, GALNT11, MLKL, ANKRD30A, HMCN2, PKP2, AGL, NMI, RET, C10orf71, HERC6, ZNF676, NSUN6, SEPTIN8, PTGFRN, PPP1R3A, PHLPP2, VNN1, SERAC1, GYG1, SYNE2, SPTA1, TWF1, NRAP, RMI1, SGIP1, STYXL1, PAX3, ABLIM1, BMP2, LPL, CROCC, SLC25A21, MBD5, OR2M4, CCDC171, EVC2, CPAMD8, TG, OR10T2, ADPGK, THSD4, UGT2B28, ASTN2, TMC1, THSD7B, NR3C2, ATG2B, OR5M9, INO80, SYNE1, NUP210, HAL, SERTAD4, CDKL4, MUC6, SIGLEC15, USP44, OR1G1, MKRN1, SERPINB12, DNAJC1

Column: 13059_2017_1380_MOESM6_ESM.xlsx-EAS-GENE
Caption: functionality that are not differentiated between populations (e.g. the stop mutation in CASP12 - rs49711**6**)  Top 100 FineMAV SNPs in each continental population (x = 1). (XLSX 77 kb)
Genes (94): RPAP3, FLNB, CROCC, THSD7B, LAMB2, PKP2, HMCN1, TG, PRPS1L1, ITGAD, DNAJC1, OR4N4, DSG1, C3orf18, SEPTIN8, MYO18A, KRTAP5-2, MBD5, PKHD1L1, LPL, ASTN2, ZAN, USP44, CSAG1, CNTLN, SERAC1, TPD52L3, ZNF676, SPATA16, CDKL4, MUC6, BEND6, TMC1, OR5AR1, PTPRC, ANKFN1, ADPGK, HAL, ITIH5, UGT2B28, NUP210, NMI, SERTAD4, OR1G1, MLKL, RET, SZT2, TWF1, OR1L6, NEK6, COL8A1, INO80, SLC22A24, UBE2NL, ZNF257, SIGLEC15, HERC6, SLC25A21, EVC2, OR8B8, AGBL3, TRPM3, NR3C2, ANKRD30A, CASP12, PPP1R3A, CPAMD8, SULT1E1, DNAH1, OR10T2, ATG2B, IL18RAP, SYNE1, FAT2, MAGEB16, KCTD19, STYXL1, AGL, OR5M9, HMCN2, MKRN1, USH1C, SERPINB12, ABLIM1, PTGFRN, THSD4, NRAP, VNN1, GALNT11, FBLIM1, BRAP, GYG1, RMI1, MAGEE2

Column: 13059_2017_1380_MOESM6_ESM.xlsx-EUR-GENE
Caption: functionality that are not differentiated between populations (e.g. the stop mutation in CASP12 - rs49711**6**)  Top 100 FineMAV SNPs in each continental population (x = 1). (XLSX 77 kb)
Genes (95): DNAJC1, ADPGK, NEK6, C3orf18, COL8A1, HMCN1, SGIP1, CNTLN, IL18RAP, FRMD4B, SERPINB12, THSD7B, SERTAD4, ZNF257, TPD52L3, OR4N4, BRAP, PPP1R3A, HPS4, LPL, UGT2B28, SULT1E1, NR3C2, MBD5, KRTAP5-2, C7orf57, OR5M9, PKHD1L1, SLC45A2, MLKL, NRAP, ZZEF1, TWF1, RMI1, CROCC, OR8B8, EVC2, PHLPP2, OR5AR1, NUP210, OR1G1, HERC6, ITIH5, SPATA16, OR10W1, MKRN1, CASP12, CDKL4, NSUN6, GALNT11, LAMA2, TG, FAT2, SLC25A21, INO80, GYG1, AGBL3, ATG2B, ZNF676, THSD4, SLC22A24, ANKRD30A, USP44, NMI, OR10T2, PTGFRN, ABLIM1, PTPRC, PRPS1L1, ITGAD, RPAP3, USH1C, OR1L6, SZT2, LAMB2, STYXL1, CPAMD8, KCTD19, SYNE1, BEND6, PKP2, RET, OR4X1, SEPTIN8, HAL, AGL, VNN1, SIGLEC15, CYP2C9, SERAC1, MUC6, DSG1, DNAH1, TMC1, OR2M4

Column: 13059_2017_1380_MOESM3_ESM.xlsx-AFR-GENE
Caption: top 0.0004% of the whole-genome distribution [Additional file 1: Figure S6 and Additional file **3**]  Top 100 FineMAV SNPs in each continental population (x = 3.5). (XLSX 92 kb)
Genes (52): PLXNA4, FOXP1, ANKRD45, GLI2, POLG2, RP1L1, PLEC, SLC9C2, DCDC2, BCL9, KANK1, IL1RAPL2, TCEA1, BCAS3, AARS1, FAIM, BCOR, CS, FYCO1, OR52K2, SLC25A21, TARDBP, ACKR1, NRK, FOXD1, HUWE1, TRPS1, LAMB4, SPTA1, ZNF208, NHS, SORCS1, INO80, LPP, CCDC120, RBM20, CELF2, TGM3, CSTPP1, PLEKHG4, C6orf52, ZBTB16, PACSIN3, OTOF, SLC39A4, PPEF2, TLN2, NFIB, LRRC36, PARD3, RNGTT, GALNT5

Column: 13059_2017_1380_MOESM3_ESM.xlsx-EAS-GENE
Caption: top 0.0004% of the whole-genome distribution [Additional file 1: Figure S6 and Additional file **3**]  Top 100 FineMAV SNPs in each continental population (x = 3.5). (XLSX 92 kb)
Genes (59): PLCB2, GNAI2, ANTXR2, OBSCN, RASSF1, FRMPD4, PTPRD, IRF6, EDAR, POU2F3, NRG1, SDC3, BCOR, RGMA, METAP1D, GPR158, ASXL2, CDH13, PRSS53, MAP3K19, MPHOSPH10, CCDC138, NFIB, CSNK1G1, CFAP53, ZAN, CBLN2, RAB10, INTS14, GIGYF1, OCA2, NOX3, MAGEE2, PCDH15, TCF7L2, CRBN, ABCC11, MYH15, CACNA1G, USP3, SEMA3F, HDAC8, NTM, SLC38A3, PHF21A, IVL, NAA25, ABCB5, MCPH1, HADHB, ZNF609, OR10H3, ARHGAP26, MAPKAPK5, TMEM231, FUT2, PHKA1, VRK1, KCNB2

Column: 13059_2017_1380_MOESM3_ESM.xlsx-EUR-GENE
Caption: top 0.0004% of the whole-genome distribution [Additional file 1: Figure S6 and Additional file **3**]  Top 100 FineMAV SNPs in each continental population (x = 3.5). (XLSX 92 kb)
Genes (46): CFAP251, R3HDM1, EPN2, GPATCH1, INTS11, EFCAB8, WDR88, PRTG, NOL4L, FOXD1, RREB1, POU3F1, FOXP1, MYH15, VPS33B, HOMER1, KRT5, MYLK, CDH13, CIC, MCU, MTFR1, TYR, GPN2, MCM6, THSD7B, UBL7, SLC45A2, TIAM2, CCDC66, MAPT, AIG1, PTPRM, CASZ1, PUF60, SCRIB, APIP, COL6A5, SLC24A5, HDAC8, PKD1L2, ELAVL4, FANCG, RAB3GAP1, HERC2, BNC2

Column: 13059_2017_1380_MOESM3_ESM.xlsx-EAS_EUR-GENE
Caption: top 0.0004% of the whole-genome distribution [Additional file 1: Figure S6 and Additional file **3**]  Top 100 FineMAV SNPs in each continental population (x = 3.5). (XLSX 92 kb)
Genes (63): SLC38A10, ALMS1, SPTBN5, ANKFN1, GDF5, CD226, DMD, ZBTB16, HOXA7, AHSA1, ABCC11, FAM135A, TUB, WFS1, OR2J1, NOTCH2, CDAN1, AFF2, ZSCAN29, RPL10, BCAS3, MSL2, ETFDH, NEK10, TENM4, RGMB, ZNF668, ABCC12, PDHA1, ZEB1, COL11A1, ANKRD44, CNTNAP2, CORO7, EDAR, ACVR1, ARSL, PAK3, PCTP, DUOX2, TMTC2, MAGEE2, ALG13, GRB2, CABP2, MSN, CSNK1G1, PPL, DCX, ZBTB7B, AMMECR1, DENND1A, EDA2R, UTP6, DDX60L, RBFOX1, RTP2, YTHDC2, EXOC6B, MTOR, SLC39A11, ACD, TP53BP1

Column: 13059_2017_1380_MOESM4_ESM.xlsx-AFR-GENE
Caption: type 2 diabetes, increased adiposity, lupus erythematosus, and degeneration of lumbar disc (Additional file **4**)  GWAS hits among the top 100 FineMAV SNPs within each continental population. GWAS_SNP column specifies GWAS hits linked to given FineMAV SNPs. r2 column specifies the level of LD between the FineMAV SNP and the closest GWAS SNP. Genomic positions and the direction of genome-wide association are given for FineMAV SNPs. DER, derived allele of FineMAV SNP; ANC, ancestral allele of FineMAV SNP. Grayed variants might underline the same selection event. (XLSX 59 kb)
Genes (10): ACKR1, AFG2B, CS, CSTPP1, GLI2, PLXNA4, TGM3, LRRC36, TRPS1, AARS1

Column: 13059_2017_1380_MOESM4_ESM.xlsx-EAS-GENE
Genes (16): ABCB5, GNAI2, SEMA3F, PRSS53, CRBN, SLC38A3, PCDH15, ASXL2, VRK1, EDAR, NRG1, CCDC138, RASSF1, IRF6, OBSCN, FUT2

Column: 13059_2017_1380_MOESM4_ESM.xlsx-EUR-GENE
Genes (20): RAB3GAP1, RREB1, SLC24A5, BNC2, TYRP1, MCM6, GPATCH1, FOXP1, R3HDM1, EPN2, SLC45A2, TYR, MYH15, HERC2, IQANK1, CCDC66, VPS33B, INTS11, NOL4L, MAPT

Column: 13059_2017_1380_MOESM4_ESM.xlsx-EAS_EUR-GENE
Genes (21): PPL, CDAN1, GRB2, BCAS3, NEK10, CORO7, ALMS1, ZNF668, ANKRD44, UNC13D, ZBTB7B, GDF5, MSL2, WFS1, SLC38A10, OR2J1, DENND1A, HOXA7, COL11A1, EDAR, ZEB1
